Paper: PMC6264835
Source: Rummagene, which extracts columns of genes from supplementary tables. Genes are given as human symbols even where the study used another organism, and not in the table's order.

Column: pone.0208044.s006.docx-0-Targets
Caption: COL4A1, NF-κB, CASP3, SMAD2, IL-6, DNMT3A, DNMT3B, DNMT1 and SP1; listed primer sequence in **S2 Table**  Primer sequences.Primer sequences of targets(DOCX)  Click here for additional data file
Genes (7): IL6 DNMT1 DNMT3B COL4A1 SP1 SMAD2 DNMT3A
